Paper: PMC9896718
Gene lists read by software from the paper's tables and supplementary files (Rummagene). Names were converted to human gene symbols, whatever the organism studied; row order is not kept.

Column: 12859_2023_5148_MOESM4_ESM.docx-0-Gene
Caption: the high- and low-risk groups were identified and subjected to further analysis (Additional file **4**)  Additional file 4. Table S4 Differential genes between the high- and low-risk groups
Genes (284): FLNC, LTB, TNFRSF1B, SYTL4, LILRB4, CD4, EPHX2, KCNQ1, BEX5, SCO2, SDC3, TGM2, ARPP21, CD300LB, IFITM3, SPOCK3, VSIR, GXYLT2, PLXNB1, FHL2, ZNF703, TMEM121, LILRA5, LOXL4, FBLN2, MAP1A, CXCL1, HK3, KIR2DL4, TBC1D12, MYO7A, AQP9, LDOC1, NPL, ZMYND15, SHISA4, HGF, IL15, C1QB, SEMA3C, S100A6, JPH4, CALCRL, CYP4F11, IER3, SLC24A3, PACSIN1, HFE, ZBED2, UBXN10, IRX5, DOK2, IL10, HSPA6, F12, KCTD17, BEND6, PLCH1, HLA-DQB2, DNM1, MST1R, KCNK1, RTN2, ECE1, TMPRSS11D, CSF1, SH3BP5, MSR1, PF4, IFI30, MOK, C5AR1, GBP1, ADAP2, PPM1N, CTSL, TBX1, CPAMD8, NDST3, IL4I1, LILRA1, PPBP, TUBB1, CD14, ESPN, VANGL2, MARCO, H2AC25, AFF2, FCGR2C, THSD7A, NKD2, USP6, CYTL1, MTUS2, ITGAX, FCGR3B, COL2A1, CASP5, ISG15, HLF, GPBAR1, ABCC3, PRRT4, ALDH1A1, BEX2, CD300C, MYCT1, RRAS, KIR3DL1, LILRB2, EPSTI1, TGM5, SERPINA1, GNGT2, KCNH3, HNMT, ITM2A, CXCL16, CX3CR1, HMOX1, BCL2A1, HOXB5, SRGAP3, PCBP3, GLB1L2, DHRS9, MAOB, STOX2, HSPA4L, TGFA, VNN2, NTNG2, SHD, CD96, MYOF, MRC2, RS1, SLC11A1, ZSCAN23, FOLR3, FCGR3A, LRRC28, FGR, SECTM1, TSPYL5, DPP4, ZNF114, PID1, BAG3, GIMAP4, CXCL10, GNG11, SETBP1, SIGLEC11, HTR7, BASP1, TIMP3, MMP2, DUSP8, TNNI2, OASL, SLC8A1, ADM, LGALSL, KIR3DL2, C1QA, LRRC32, RGS9BP, CPED1, GADD45G, OGDHL, NEURL1, SLC9A9, SYT17, SPATS2L, PEAR1, SSTR2, GNAZ, CD36, ADGRG6, RNASE1, EPOR, AGMO, H1-2, SMPDL3A, IGLL1, GZMB, HLA-F, CPA3, AGAP9, KCNC3, UGT3A2, CMTM5, FXYD6, INHBA, IGFBP2, CXCR1, CALHM6, VASH2, LAG3, PLAAT5, NNMT, EFCC1, SLC28A3, BCL3, LPAR4, BATF2, TMEM63C, SNORC, TMT1B, RFLNA, GASK1B, MX1, ZNF385C, NINJ1, DPY19L2, LTK, SLC38A4, GPR12, SIGLEC1, RTN1, NCF1, ITLN1, ABI3, CILP2, NDFIP2, CERCAM, SMIM1, GPAT2, SLC15A3, PDZK1IP1, MPO, SERPINE1, LILRB3, FOLR2, RFX8, SASH1, NRGN, CDC42EP1, FCN1, CCL3, JAKMIP2, CD40, LILRA6, PRR23E, CD300E, APOBEC3A, LPO, CYP2E1, MAL, G0S2, NUP62CL, ST18, IL7, CAVIN2, IFITM10, HRH4, SIGLEC7, CHRNA6, GPR25, C11orf97, UGT2B28, MAFB, TYMP, CD300H, ABCA9, PLA2G4C, CHST15, GP5, ITGB3, LILRB1, LGALS2, SIX3, ADGRA2, FFAR2, TTC22, LRRC25, SRPX2, IL1RN, S100A16, PDK4, CIMAP1B, VNN1

Column: 12859_2023_5148_MOESM2_ESM.docx-0-Cuproptosis-related_genes
Caption: The RNA-seq data of 151 AML samples were obtained from the TCGA database, and 1**2**  Additional file 2. Table S2 Co-expression relationship between cuproptosis-related genes and lncRNAs
Genes (13): ATP7B, CDKN2A, GLS, LIPT2, GCSH, ATP7A, LIPT1, DBT, MTF1, NLRP3, DLST, LIAS, SLC31A1

Column: 12859_2023_5148_MOESM1_ESM.docx-0-Cuproptosis-related_Genes
Caption: and pediatric AML were excluded from the subsequent analysis. Based on literature review [7, **1**]  Additional file 1. Table S1 Cuproptosis-related genes
Genes (19): DLD, SLC31A1, LIAS, LIPT2, LIPT1, NLRP3, DLAT, ATP7B, PDHA1, NFE2L2, MTF1, ATP7A, CDKN2A, FDX1, PDHB, DBT, DLST, GCSH, GLS
